Gene lists read by software from the paper's tables and supplementary files (Rummagene). Names were converted to human gene symbols, whatever the organism studied; row order is not kept.

Genes (5): ADORA2A, CD40, IDO2, TNFRSF8, TNFSF4
Column: medi-104-e46102.nxml-Table_8-Upregulated_immune_checkpoints

Paper: PMC12643724
